Paper: PMC11754597
Source: Rummagene, which extracts columns of genes from supplementary tables. Genes are given as human symbols even where the study used another organism, and not in the table's order.

Column: 41598_2025_Article_85871.nxml-Table_3-Unnamed_4
Genes (7): MRPS21 IST1 ASB16 RPRD2 EXD3 GABRB2 FAM13C
